Source: Rummagene, which extracts columns of genes from supplementary tables. Genes are given as human symbols even where the study used another organism, and not in the table's order.

Genes (13): CABYR, CFHR3, CXCL8, EPO, HMGB1, HMMR, LRPPRC, MAGEA6, PGAM1, PHF19, PPARGC1A, PRRC2A, UCK2
Column: Table_1.docx-0-Genes

Paper: PMC11061862
